Gene lists read by software from the paper's tables and supplementary files (Rummagene). Names were converted to human gene symbols, whatever the organism studied; row order is not kept.

Genes (22): MRPS26 SREBF1 MRPL15 MRPL41 TSFM NDUFAF3 TOMM22 TIMM13 PMPCA AARS2 NDUFC2 TRUB2 MRPL27 ACAD9 MRPL28 MT-ND6 MRPL3 TIMM10B MT-ND2 NDUFB2 MRPL16 NDUFB7
Column: 253_2024_13203_MOESM1_ESM.pdf-6-Gene

Genes (8): MRPL40 GADD45GIP1 MRPL1 MRPS17 COA3 NDUFA12 MRPL14 NDUFAF8
Column: 253_2024_13203_MOESM1_ESM.pdf-7-OMA1

Genes (8): GPNMB MAPK10 UNC5CL DUSP8 PAK6 GBP1 SH3RF2 TF
Column: 253_2024_13203_MOESM1_ESM.pdf-8-THPO

Paper: PMC11186941
